Source: Rummagene, which extracts columns of genes from supplementary tables. Genes are given as human symbols even where the study used another organism, and not in the table's order.

Genes (14): OTX2, XPC, NFE2L2, TYR, SOX10, DICER1, SOX9, MITF, TYRP1, PMEL, TFRC, HPS3, DCT, LEF1
Column: v1.xml--Unnamed_0

Paper: PMC4252790
